Paper: PMC8821539
Gene lists read by software from the paper's tables and supplementary files (Rummagene). Names were converted to human gene symbols, whatever the organism studied; row order is not kept.

Column: 41598_2022_Article_5875.nxml--Target
Caption: and convergence plots of all the PLCs are given in Supplementary Figs. S2 and S**3**  R2, standard errors (SE) and relationships between DFE and experimental binding free energies ∆Ge for 8 protein targets with different sets of ligands, as well as the simulation conditionsCDK2TYK2P38αJNK1MCL1PTP1BBACEThrombindAveraged
Genes (6): BACE1 CDK2 MAPK8 MCL1 PTPN1 TYK2
